Paper: PMC9459094 (part 4 of 4)
Source: Rummagene, which extracts columns of genes from supplementary tables. Genes are given as human symbols even where the study used another organism, and not in the table's order.

Column: Table1.XLSX-Supplementary_Table_6-Unnamed_28
Caption: Click here for additional data file
Genes (493): AAK1, ABCB10, ABCF2, ABR, ACADL, ACBD5, ACSL6, ACSS2, ACTR3C, ACVR1, ADSS2, AGO1, AGXT2, AHCYL2, AIMP1, AKAIN1, ALG12, ALMS1, ANKRD13C, ANKRD42, ANKRD6, ANO5, APBB2, APOBEC3G, APOBEC3H, APPL1, ARHGAP35, ATE1, ATP13A3, ATP8A2, AVL9, BCAT1, BCL7A, BEND4, BEND6, BLTP3A, BMPER, BOD1, BPNT2, BTBD8, BTN3A2, C12orf75, C14orf119, C19orf73, C1GALT1, C1orf21, C9orf153, CA1, CADM2, CALCA, CAPN13, CARD8, CASD1, CAV1, CBFA2T3, CBLB, CBX5, CCDC157, CCDC88A, CCDC90B, CCND2, CCNJ, CCT8, CD200R1, CD96, CDADC1, CDC25B, CDH11, CDK6, CDKN2AIP, CEP15, CEP83, CEPT1, CHD2, CHL1, CHMP1B, CHORDC1, CHST15, CIRBP, CKMT1A, CLCN3, CLIP3, CLOCK, CLTRN, CMTM6, CNNM3, CNTNAP2, COA8, CPA6, CR2, CREB1, CREBRF, CREBZF, CRIM1, CSRNP3, CSTF2, CTAGE1, CTBP2, CWC27, CYP20A1, CYP4V2, DAZ2, DAZ4, DCLRE1C, DCN, DDX3X, DEGS1, DIDO1, DIMT1, DMD, DMTN, DNAJC21, DNAJC25-GNG10, DNAJC5G, DOK6, DPYD, DSEL, DTX3L, DUSP3, EBPL, EDARADD, EDEM3, EEF2K, EPHB1, EREG, ERLEC1, EXT2, F10, FAAH, FAM13B, FAM151B, FAM177B, FAM204A, FAM3B, FAM47E-STBD1, FAM86B2, FBXL20, FGD4, FHDC1, FKBP5, FKTN, FLRT3, FMR1, FRMD4B, FUT9, FXR1, FYCO1, G6PC1, GABRA4, GABRG1, GABRG2, GAMT, GATA6, GCLM, GDPD4, GFOD2, GFRAL, GIPC3, GLCCI1, GLUL, GMPPB, GNG10, GOLGA8O, GOSR1, GPR26, GPR78, GRIA4, GRIK2, GTPBP10, GUCY1A1, HAS3, HCN1, HDAC2, HENMT1, HGF, HHIP, HIPK2, HMG20A, HNMT, HNRNPA2B1, HSD11B2, HSD17B13, HSFY1, HSFY2, IDS, IFIT5, IKBIP, IKZF3, IL17RD, INIP, INO80D, INTS2, IRS2, ITM2B, IYD, JAK1, KAZN, KCNB1, KCNH5, KCNK9, KCNMB1, KIAA0319, KLHDC1, KLHL23, KLHL27, KLHL4, KTN1, LATS1, LDLRAD4, LEPROTL1, LGALSL, LGR5, LIX1, LPAR1, LPL, LRIF1, LRRC32, LRRC74B, LRRC8C, LRRN1, LYPLA1, MAGEA3, MAGEA6, MAGI2, MAP2, MAP3K13, MAPK1, MAPK10, MARVELD1, MBNL3, MCPH1, MED12L, MED20, MED28, MFAP3L, MGA, MGAT4A, MINDY2, MKLN1, MKX, MLLT10, MLLT3, MOCS2, MPHOSPH6, MPZ, MRPL1, MRPL30, MRPS18A, MS4A2, MSRB2, MTCP1, MTHFD2, MTMR9, MTUS1, MYLIP, NAA50, NABP1, NAIP, NAMPT, NANOG, NAP1L3, NDFIP1, NECTIN3, NEDD4L, NHEJ1, NIN, NKTR, NLGN1, NLRC3, NLRP11, NLRP8, NME6, NOVA1, NPR3, NR1H4, NR5A2, NRK, NSF, NTRK2, OCA2, OMG, OR9Q1, OTC, OTULIN, PAFAH1B1, PANK3, PAPPA, PAQR8, PARP8, PARS2, PAX6, PCNX1, PCP4, PCSK1, PCYT1B, PDIA6, PDZD4, PGCKA1, PHF6, PHOSPHO2-KLHL23, PIAS2, PKHD1L1, PKP2, PLEKHG3, PLEKHG7, PLET1, PLXDC2, PM20D2, POU2F1, PPARGC1A, PPHLN1, PPP1CB, PPP1R12B, PPP2R3A, PPP3CC, PPP3R2, PRDM7, PRKCA, PRPF40A, PRSS35, PSG1, PSMD10, PSME3, PSMF1, PTGER3, PTPN11, PTPN14, PTPRC, PTPRO, PYROXD2, QKI, RAB1A, RAP1A, RAP2B, RAP2C, RARB, RASSF2, RBL1, RBL2, RBMS3, RCOR1, RHOJ, RHOQ, RIMBP3, RIMBP3B, RIMBP3C, RIMKLA, RIMKLB, RNF217, ROBO1, ROR1, RORC, RPP14, RPRD1A, RPRD1B, RPS6KA3, RPS6KA5, RPS6KA6, RPTN, RRAS2, SCAMP1, SCD, SCG2, SCN9A, SCRN3, SEC63, SEMA5A, SENP5, SGPP2, SH2D2A, SLC13A4, SLC35F5, SLC5A3, SLC6A15, SLC6A19, SLC6A20, SLCO4C1, SLF2, SLITRK4, SLX4IP, SMURF2, SNAP91, SNX31, SORD, SPATA13, SPIN3, SPMIP1, SPMIP6, SPTBN1, SPTSSA, SPX, SRD5A3, SRP9, SRPRA, ST13, ST3GAL6, ST6GAL2, STAG3, STAM, STAR, STK24, STK32A, STRBP, STRIP2, SVOP, SYN1, SYNPR, SYTL5, TAB2, TAFA1, TANC1, TANC2, TARP, TASOR, TBX21, TCAF1, TDRKH, TENT5A, TESPA1, TET3, TFDP2, TFPI, TGFBR1, THAP6, THBS1, TIA1, TLCD4, TMIGD3, TMPRSS15, TMX1, TNFSF8, TNPO3, TNRC6B, TOP3A, TPM4, TPMT, TRAPPC2, TRDN, TREML2, TRIM33, TRIM66, TSGA10, TSPAN7, TSPYL1, TSPYL5, TTC31, TWNK, U2SURP, UBE2Q1, UBE2V1, UBE2V2, UBE2W, UBP1, UBXN4, UBXN7, UNC5C, USP49, UTP25, VAMP4, VIP, VKORC1L1, VPS52, VRK2, VSX1, WDR26, WDR33, WDR43, WNK1, XBP1, XRCC5, YARS2, ZBTB20, ZBTB41, ZDHHC15, ZFHX4, ZFP28, ZFP91, ZFX, ZFYVE9, ZMAT1, ZMAT3, ZNF106, ZNF124, ZNF14, ZNF19, ZNF248, ZNF268, ZNF286A, ZNF365, ZNF37A, ZNF41, ZNF559, ZNF841

Column: Table1.XLSX-Supplementary_Table_6-Unnamed_30
Caption: Click here for additional data file
Genes (128): AAK1, ADAMTSL1, ANKFY1, AOX1, ARHGAP19, ATP2B1, ATXN1L, BAMBI, BAZ2B, BEND6, CAPN7, CBFA2T3, CBL, CCN5, CD248, CDC40, CDKN1B, CLTC, CNP, COL6A3, COX20, CSNK1G3, CYP46A1, DCAF12, DCX, DHTKD1, DNMT3A, DPY19L3, DTWD2, EID1, EIF1AX, ELF1, ELOA, FAM167A, FAM204A, FKBP5, FOXM1, FOXP4, FRMD3, FSD1L, FXR2, HAND2, HNRNPC, HOXB8, HSD11B1, IGF2BP2, IL1RAPL1, ISX, KAT7, KATNBL1, KDM5C, KIAA0930, KIF6, KLHL18, KLHL24, KRAS, KRTAP4-9, LIAS, LPCAT2, MAT1A, MCAM, METTL22, MTDH, MTHFD1L, NCOR1, NEBL, NMNAT2, NR4A3, NRK, ORAI1, ORC2, OTOF, PALM2AKAP2, PBRM1, PDHB, PDPN, PFKM, PLCE1, PLEKHA3, PLEKHG3, PLPP3, POLH, PRDM4, PRMT6, PROSER2, RALBP1, RELCH, RFTN2, RNF152, SAP30L, SBNO1, SCN3A, SESN3, SHB, SHISA6, SHISA9, SIGLEC5, SKIL, SLC38A9, SLCO3A1, SNX30, SORBS3, SRPX2, SYNCRIP, SYT7, TCEANC2, TENT2, TMCC2, TMED7, TP53INP2, TPST2, TSPAN6, TWF2, UBN2, USP46, VLDLR, VPS41, WDR7, WTIP, WWC1, XKRX, YLPM1, YPEL2, ZBTB20, ZC3H6, ZNF174, ZNF280C, ZNF827

Column: Table1.XLSX-Supplementary_Table_6-Unnamed_31
Caption: Click here for additional data file
Genes (352): A1CF, ABHD10, ACHE, ADAMTS3, ADAMTSL1, ADARB2, ADCY2, AFF3, AFTPH, AGL, AIFM2, ALCAM, ALDH5A1, AMD1, AMER1, ANKFY1, ANO6, ANTXR1, APLNR, APOBEC4, AQP3, AR, ARFRP1, ARHGAP19, ARRDC4, ASB11, ASTN2, ASXL3, ATE1, ATP11B, ATP2B1, ATP7B, ATP8A1, BAZ1A, BAZ2B, BCCIP, BCL2L13, BCL2L15, BLMH, BMPR2, BROX, BTD, BTG2, BTN1A1, C14orf119, C15orf40, C4orf33, C5orf47, CABLES1, CACNA1C, CACNA2D2, CAMLG, CBLL1, CCDC174, CCDC34, CCN5, CD302, CD44, CDC40, CDCA8, CDKN1B, CDO1, CEP350, CFHR5, CIP2A, CLEC5A, CLEC7A, CNTLN, CNTN3, COL6A3, COXFA4, CSNK1G3, CTBS, CTPS1, CTTNBP2, CUX1, DCAF12, DCX, DDO, DDX52, DDX6, DENND6A, DEPDC4, DHTKD1, DKK2, DLG2, DPY19L3, DPY30, DYRK1A, E2F5, EHMT1, ELAC2, ELF1, EMP1, EPB41L5, EPDR1, ESRP1, ESYT3, ETFRF1, ETNK1, EZHIP, FAM161A, FBXW7, FGB, FGF14, FKBP5, FOXD4, FOXD4L1, FOXD4L3, FOXD4L5, FOXD4L6, FOXM1, FRMD3, FSD1L, FXR2, FZD5, GABRA4, GABRG1, GABRG2, GALNT10, GALR1, GCFC2, GCSAM, GDAP1L1, GDPD1, GFOD2, GLDC, GLIPR1, GNAZ, GNB4, GNRHR, GOLGA1, GON7, GPATCH2, GPX1, GRAMD2A, GRIP2, GRK2, GSPT1, GTF3C4, GXYLT1, HAND2, HAUS6, HELQ, HERC3, HGF, HLA-DRA, HOXA10, HOXB8, HSP90AA1, HTR2A, IGF1R, IKZF1, IKZF4, IL2RA, IMPACT, INPP4A, IPMK, IRF1, IRS2, ITCH, ITGB6, ITGB8, ITM2B, KATNBL1, KCNA1, KCNJ15, KCTD18, KLF8, KLHDC10, KLHL18, KLHL24, KPNA1, KRAS, KRIT1, KRTAP4-11, KRTAP4-8, KRTAP4-9, KSR2, KTI12, LACTB, LMAN1, LMBRD1, LMBRD2, LOX, LPCAT2, LRRC32, LY75-CD302, MACC1, MAN1A1, MAP3K19, MAP7D3, MAPK8, MAPK8IP2, MEGF9, METTL13, MMP16, MMRN1, MN1, MYLK4, NAV1, NCOR1, NDST3, NDUFA8, NFATC2, NIPA1, NME4, NMNAT1, NRG4, NRK, NSF, NUFIP1, OCRL, OCSTAMP, ODAPH, OGA, OSTC, PAIP1, PAK2, PALM2AKAP2, PANK3, PAX9, PCDH19, PDCL3, PDE1C, PEG10, PHF14, PHF8, PHIP, PHTF2, PIK3AP1, PKHD1, PLEKHA3, PLEKHB1, PNPO, POLQ, POU2F1, PRPS2, PTCHD4, PTH2R, PTK7, PTPRG, PXK, RABGAP1L, RAC1, RBM25, RDX, REEP1, RFTN2, RHOQ, RIPOR2, RNASE7, RNF168, RNF212B, RUBCN, SACK1A, SC5D, SCN3A, SCUBE3, SEC22A, SEPHS2, SERF2, SERINC3, SERPINB9, SHB, SKA2, SKIL, SLC22A13, SLC25A21, SLCO3A1, SLF2, SMAP1, SMG5, SNX30, SORBS3, SP8, SPRED1, STAC, STAMBP, STARD7, STK39, STON2, STRAP, STXBP3, STYK1, SUCNR1, SYNPO, TDRD1, TENT5A, THEM6, TLL2, TM4SF1, TMBIM6, TMCC2, TMEM132B, TMEM144, TMEM178B, TMEM196, TMEM50B, TOR1AIP1, TP53I11, TP53INP2, TREM1, TRIM10, TRMT6, TRPA1, TSPAN31, TTC14, UBN2, UNC13C, UPRT, UTS2, VGLL3, VKORC1L1, VPS13C, VPS41, VWA5A, WDR31, WWTR1, XBP1, XDH, YAP1, YLPM1, ZBTB20, ZBTB41, ZC3H12B, ZDHHC15, ZFYVE26, ZKSCAN2, ZNF14, ZNF174, ZNF264, ZNF280C, ZNF317, ZNF326, ZNF33A, ZNF346, ZNF365, ZNF440, ZNF519, ZNF585B, ZNF596, ZNF597, ZNF615, ZNF626, ZNF689, ZNF69, ZNF91, ZNRF1, ZPLD1, ZPR1, ZYG11B

Column: Table1.XLSX-Supplementary_Table_6-Unnamed_33
Caption: Click here for additional data file
Genes (1007): ABCA3, ABCB8, ABHD2, ABHD5, ABI2, ACBD3, ACHE, ACKR3, ACOX3, ACSL6, ACVR2B, ADAM11, ADAM15, ADAMTS13, ADAP1, ADARB1, ADARB2, ADGRA1, ADGRD2, ADGRF3, ADH7, ADM2, ADRA2B, ADRA2C, ADSL, AGAP1, AGFG2, AGPAT3, AGPAT4, AGTRAP, AIPL1, AJAP1, ALDH1L2, ALS2CL, AMACR, AMDHD2, AMER2, ANAPC16, ANGPT2, ANKRD27, ANKRD35, ANKRD54, ANKRD63, ANO5, ANO6, ANTXR2, AP1S1, AP2A2, AP3D1, AP5Z1, APC2, APLN, APOLD1, ARF6, ARHGAP35, ARK2C, ARL11, ARL6IP1, ARL8B, ARMC10, ARSA, ASB13, ASB16, ASB18, ASB6, ASL, ASPNAT, ATCAY, ATG14, ATG4A, ATP10B, ATP6V0E2, ATP6V1B1, ATP6V1C1, ATPSCKMT, ATXN1, ATXN7L1, AUTS2, B3GNT3, B3GNT6, B4GALNT3, B4GALT7, BACH2, BANP, BBX, BCAR1, BCAS2, BCL9L, BCR, BEND7, BFAR, BICDL1, BLCAP, BRD1, BRSK1, BSDC1, BTBD2, BTBD9, BTD, C14orf119, C14orf180, C17orf107, C19orf12, C19orf47, C1QTNF6, C1orf21, C21orf58, C22orf39, C3orf52, CA6, CABLES1, CACNA1C, CACNA1I, CACNG7, CACNG8, CACTIN, CALB2, CALML4, CARHSP1, CASKIN2, CASTOR2, CASZ1, CATSPER1, CBARP, CBFA2T2, CBFA2T3, CBL, CBX6, CBX7, CBX8, CCDC127, CCDC97, CCDC9B, CCL16, CCM2L, CCNB1IP1, CCNF, CCNK, CCNP, CD248, CD38, CD7, CD79B, CD8A, CD93, CDC14B, CDC34, CDC42EP2, CDC42EP4, CDH1, CDH23, CDHR2, CDIP1, CDK9, CDV3, CENPA, CEP170B, CEP43, CERS3, CFAP184, CFAP263, CFD, CHDH, CHID1, CHMP7, CHRFAM7A, CHRNA4, CHRNA7, CHST1, CHST8, CIRBP, CIT, CLDN19, CLDN4, CLEC16A, CLPP, CLSTN2, CLSTN3, CLUH, CNKSR2, CNOT6, COA8, COG8, COL20A1, COL22A1, COQ4, COX15, CPEB4, CPXM1, CRAMP1, CREBZF, CROCC, CSF1, CSF3, CSMD1, CSNK2A2, CSTB, CTDSPL, CTF1, CTNS, CTU2, CUX2, CXCR5, CYB5A, CYB5R3, CYBRD1, CYP26B1, CYP2B6, CYTH3, CYYR1, DAPK3, DARS1, DBNL, DCAF4, DDR1, DENND6B, DEXI, DIAPH2, DIDO1, DISP3, DLGAP3, DNAI2, DNAJA3, DNAJC16, DNAJC30, DNAJC5, DNAL4, DNASE1L2, DNASE2, DNTTIP2, DOC2B, DOCK7, DOT1L, DPF2, DRGX, DTX2, DUOXA1, DUSP15, DUSP26, DUSP4, DUSP9, DVL1, DVL3, DYRK3, EDA, EDEM1, EEPD1, EFHC1, EFHD2, EIF2B5, ELF4, ELFN2, ELP2, ENTREP2, EPAS1, EPG5, EPHA1, EPHB2, EPM2A, EPN2, EPOP, EPPK1, ERCC1, ERFE, ERP29, ESPNL, ETS2, F10, F2RL3, FADS2, FAM131B, FAM20B, FAM20C, FAM219A, FAM229B, FAM53B, FANCA, FASTK, FAXC, FBXL18, FCN2, FEM1A, FER, FEV, FFAR4, FGB, FGF17, FGFR4, FHIP2B, FIBCD1, FICD, FLT1, FN3KRP, FOS, FOSB, FOSL2, FOXK1, FOXK2, FOXO3, FOXO6, FTO, FUS, FUT1, FUT7, FXN, FYRD1, GAB2, GAB3, GABBR2, GABPB2, GADD45GIP1, GALNT11, GAPT, GATA2, GATAD2B, GBX2, GGTLC3, GIGYF1, GIT2, GLI4, GLIS2, GLP1R, GLTPD2, GMPR, GNA11, GNA12, GNAQ, GNB1L, GNG4, GNG7, GNPTG, GPC1, GPLD1, GPR132, GPR157, GPR17, GPR26, GPR34, GPR37L1, GPR55, GPSM1, GRAMD4, GRAP2, GRB7, GREM2, GRHPR, GRIN1, GRK2, GRM6, GSC2, GSE1, GSTP1, GTF2H5, GTF3C1, GXYLT2, GYG2, GZMM, H2AC18, H2AJ, H2BC17, H6PD, HAPSTR1, HAUS5, HCN2, HDAC11, HDLBP, HECTD3, HES4, HES5, HIC1, HIP1, HIPK2, HJURP, HNF4A, HOXC5, HP, HPN, HPR, HPS4, HPS5, HPSE2, HSD3B7, HSPA12A, HSPBP1, HSPH1, HTR5A, HTR6, IBA57, ICA1L, IKBKB, IL22RA1, ING2, ING5, INHBB, IP6K1, ISLR2, ITGA3, ITGA8, ITGAM, ITIH1, ITIH5, ITPKB, ITPKC, JADE2, JAKMIP3, JARID2, JCAD, JMJD4, JUN, KANSL3, KAT6A, KAZALD1, KCNA2, KCNJ3, KCNJ5, KCNK13, KCTD10, KDM6A, KDSR, KIAA0513, KIAA1671, KIF13B, KIF18B, KIF1A, KIF26A, KIF3C, KIRREL3, KLC2, KLF13, KLF17, KLHDC7A, KLHL21, KLHL25, KLHL27, KLHL28, KMT2D, KMT5A, KNDC1, KRTAP10-1, KRTAP10-5, KRTAP10-9, LAMA4, LAMP1, LAMTOR3, LAMTOR4, LBH, LCN10, LDLR, LEPR, LEPROTL1, LHFPL2, LHPP, LILRB5, LIPE, LIX1, LNPEP, LOC102724197, LPAR2, LPIN2, LRATD2, LRRC14B, LRRC4, LRRC4B, LRRN1, LRRTM1, LRTM2, LSAMP, LSM4, LTO1, LUC7L, LYRM4, LZTS1, MACROD2, MAEA, MAGIX, MAN2A2, MAN2B2, MAP2K2, MAP2K7, MAP3K9, MAPK1, MAPK11, MAPK9, MARK2, MASTL, MBD3, MCCC2, MCEMP1, MCHR1, MCPH1, MCTS1, MDM4, ME2, MECP2, MED16, MED29, MED31, MEGF6, MESD, METRN, METTL16, METTL21A, MEX3D, MFAP3, MGAT1, MGAT3, MGAT5, MIGA1, MIXL1, MLLT1, MLST8, MMD2, MMP15, MMP17, MMP25, MOB2, MOCS1, MOGS, MORN5, MPP3, MRGPRF, MRGPRX4, MRM1, MRM2, MRPL12, MRPL17, MRPL57, MRPS23, MSANTD4, MSX2, MTG1, MTTP, MTUS2, MUC20, MVB12B, MYADML2, MYCBP2, MYO1C, MYO1D, N4BP3, NAPA, NAT10, NAXD, NBN, NBPF11, NCCRP1, NCF1, NCS1, NDEL1, NDRG4, NDUFA7, NDUFAF5, NECAP2, NEDD4L, NEIL2, NETO2, NF2, NFAM1, NFATC2, NFATC4, NFIX, NHLH2, NIBAN2, NIBAN3, NIPAL3, NKD1, NKRF, NKX2-1, NLN, NLRP1, NME3, NMT1, NNMT, NOL3, NPC1, NPFFR1, NPLOC4, NPTX2, NRG2, NRP1, NRP2, NSL1, NSMCE1, NSUN3, NTN1, NTNG1, NTNG2, NTRK3, NUDT16L1, NUP210, NUP35, NUP93, NUPR1, NUTF2, NXPH4, OAZ2, OBP2B, OGFOD3, ONECUT3, OPRD1, OPRL1, OSR1, OTUD6A, P2RY11, P3H3, PABPC1, PAFAH1B2, PAK1IP1, PANK4, PAQR4, PARP8, PARVG, PAX2, PAX5, PAX7, PCDH1, PCID2, PDE9A, PDF, PDLIM4, PDX1, PDXK, PEX10, PEX26, PFKFB3, PGAP6, PGGHG, PHACTR3, PHF19, PHF21A, PHLDB3, PIDD1, PIGG, PIK3C2A, PIK3C3, PIM1, PIRT, PITPNC1, PITPNM2, PITPNM3, PKNOX1, PKP1, PLA2G2C, PLA2G2F, PLCH2, PLCL2, PLCXD3, PLEC, PLEKHG2, PLEKHG4B, PLIN4, PLPP2, PLS3, PLTP, PLXNA3, PNRC1, POC1A, POFUT1, POLDIP3, POLR3A, POLR3D, POLR3H, POMGNT1, POU2F1, POU3F1, POU6F2, PPAN, PPAN-P2RY11, PPIC, PPIF, PPIL2, PPM1F, PPP1R12C, PPP1R3E, PPP2R3B, PRDM16, PRDM2, PRELID3A, PRKG2, PRKRIP1, PRORP, PRR12, PRR14L, PRR29, PRRT2, PRSS57, PSAPL1, PSMB9, PTCHD1, PTPN4, PTTG1IP, PXDC1, PYCARD, RAB11B, RAB11FIP3, RAB26, RAB36, RAB3B, RAB3C, RAB3IP, RADIL, RALGPS1, RANBP10, RAP1GAP2, RAPGEF2, RARA, RASL10A, RASL12, RBFOX3, RBM10, RBM19, RBM28, RBM33, RCC2, RCVRN, REEP2, RELA, RESF1, RFLNB, RHOBTB2, RIGI, RILP, RIMS3, RIMS4, RND1, RNF103, RNF115, RNF126, RNF7, RNGTT, ROBO4, RORC, RPA1, RPL13, RPL27A, RPUSD2, RRM2, RRP1, RSPO1, RTBDN, RTL10, RTL5, RTN4RL1, RUMY2, RUMY3, RUMY4, RXRA, S100A16, S100Z, SACK1E, SACK1F, SACK1H, SALL1, SALL2, SAMD1, SASH3, SAYSD1, SCAI, SCARB1, SEC14L1, SELENON, SEMA3F, SEMA4F, SEMA6D, SERINC3, SETX, SF3B3, SGSM1, SH3BP2, SH3BP5L, SH3D19, SH3PXD2A, SHC3, SHISA9, SHMT1, SHROOM2, SIM1, SIT1, SIVA1, SLC11A2, SLC12A4, SLC20A2, SLC25A16, SLC26A11, SLC29A1, SLC29A4, SLC2A10, SLC30A3, SLC35B1, SLC35B3, SLC35E1, SLC35H1, SLC38A9, SLC43A2, SLC47A1, SLC60A1, SLC6A11, SLC6A19, SLC6A8, SLC7A1, SLC8A1, SMAD2, SMARCC1, SMARCC2, SMC1A, SMOC1, SNRPE, SNTB1, SNURF, SNX15, SNX25, SNX30, SOCS3, SOCS5, SOX15, SPC24, SPOCK2, SPOUT1, SPPL2A, SPRED3, SPSB1, SRCIN1, SSTR2, SSTR3, ST6GAL2, STIMATE, STK17B, STOML1, STRADA, STX17, STX1B, SULF1, SUMO2, SUN2, SYMPK, SYNDIG1L, SYNGR1, SYNM, SYNPO2, SYNRG, SYT11, SYT7, SYTL3, TAB1, TAFA5, TAOK3, TBKBP1, TBL3, TCEA3, TCEANC2, TCF20, TCF23, TCFL5, TECPR1, TENM1, TESK2, THAP8, THEM6, THRA, THUMPD1, THUMPD2, TIFA, TIGAR, TIGD5, TIMM29, TINAGL1, TJP1, TLCD2, TLDC2, TLR6, TMBIM4, TMEM107, TMEM120B, TMEM132C, TMEM167B, TMEM184A, TMEM184B, TMEM200B, TMEM201, TMEM242, TMEM250, TMEM26, TMEM38A, TMEM71, TMPRSS9, TNFRSF13C, TNFRSF18, TNFRSF25, TNFRSF4, TNFSF12-TNFSF13, TNFSF13, TNFSF8, TNRC6A, TNRC6C, TOGARAM2, TOLLIP, TOM1L2, TPCN1, TRAM2, TRAPPC9, TRHDE, TRIM11, TRIM26, TRIM39, TRIM41, TRIM72, TRMT10C, TSC22D4, TSPAN33, TSPOAP1, TSPYL4, TSSK1B, TTC36, TTYH2, TVP23C, UBAP1L, UBB, UBE2Q1, UBE2R2, UBE3C, UBQLN1, UCN2, UMPS, UNC13A, URM1, UROC1, USP22, USP5, UST, UVSSA, VAMP1, VAV2, VGLL3, VIRMA, VKORC1L1, VPS18, VPS37B, VPS53, VSNL1, VTA1, WAC, WARS1, WDFY4, WDR31, WDR33, WDR45B, WDR53, WDR73, WDR76, WDR81, WNK2, WNT3, WNT3A, WNT9B, WSCD1, WTIP, WWC2, XKR7, XRCC3, YAF2, YIF1B, YIPF4, YIPF6, ZBED4, ZBTB17, ZBTB37, ZBTB46, ZBTB7A, ZC3H12D, ZC3H6, ZC3HAV1, ZFP41, ZFPM1, ZKSCAN3, ZMYM1, ZNF140, ZNF146, ZNF2, ZNF28, ZNF280D, ZNF3, ZNF320, ZNF324, ZNF324B, ZNF346, ZNF48, ZNF512B, ZNF529, ZNF554, ZNF573, ZNF589, ZNF605, ZNF618, ZNF704, ZNF708, ZNF726, ZNF74, ZNF746, ZNF778, ZNF784, ZNF787, ZNF831, ZNF85, ZNF850, ZNF860, ZSWIM9, ZZEF1

Column: Table1.XLSX-Supplementary_Table_6-Unnamed_34
Caption: Click here for additional data file
Genes (35): ADORA3, AGFG2, BTBD2, C21orf58, CHST1, EFHC1, FAM20C, FOXO3, HP, HPR, HSD3B7, HTR5A, KDM6A, KMT5A, KRTAP10-1, MAP3K9, MBD3, METTL21A, MYCBP2, NIBAN3, NME3, NPC1, NPTX2, PEX10, PGAP6, POLDIP3, PRELID3A, RASL10A, RCC2, RPL27A, RSPO1, SEMA6D, SHROOM2, SSTR3, WNT9B

Column: Table1.XLSX-Supplementary_Table_6-Unnamed_37
Caption: Click here for additional data file
Genes (608): ABCC11, ABCC5, ABHD17A, ACBD4, ACLY, ACO1, ACSL5, ACTL8, ADAMTS17, ADIPOR2, ADORA2A, AFAP1, AFF1, AFF2, AGO1, AICDA, ALG11, AMER3, AMOT, AMPD3, ANKRD33B, ANKS1A, ANTXR1, APC, APOLD1, ARHGAP19, ARHGAP26, ARHGEF38, ARID4A, ARL11, ARPP19, ASCL1, ATF1, ATL3, ATP8A1, ATXN2, ATXN7L1, B3GAT1, BACH2, BAHD1, BCL2L2, BLCAP, BORCS5, BORCS7, BROX, BTBD7, BTF3L4, C2orf66, C3orf52, CA8, CADM2, CAMK1D, CAMK4, CARS1, CASC3, CBLB, CBLL1, CC2D2A, CCDC136, CCDC148, CCDC93, CCL7, CCN2, CCN3, CCNDBP1, CCNG2, CCNT2, CCPG1, CCSER1, CD274, CD44, CDC25A, CDHR3, CDIN1, CDKN2D, CDYL, CELF6, CENPF, CENPN, CEP170, CERS6, CFAP90, CFL1, CHD2, CHD6, CHMP7, CHRNA2, CHST3, CLEC10A, CLEC3A, CLPTM1L, CNIH1, CNNM4, CNTF, COL11A1, CORO2B, COX10, CPAP, CPSF7, CREB5, CREBRF, CRKL, CRLS1, CSDE1, CSNK1G3, CTIF, CXADR, CXCL9, CYBRD1, CYLD, CYP39A1, CYP7A1, DCDC1, DCTN4, DDI2, DDO, DDX39A, DENND5B, DENR, DEPDC5, DGKG, DGKH, DHH, DHRS12, DISC1, DISP2, DNAH8, DNAJB14, DNAJC27, DNALI1, DOCK3, DPH3, DRP2, DSP, DTX3L, DYNC1LI2, E2F2, ECE1, ECT2L, ELK4, ELL2, EMILIN2, EMP1, ENAH, ENPP2, EPB41L5, EPSTI1, ERAP1, ERBB4, ERBIN, ESCO1, ETV5, F9, FAABTP, FAM13C, FASTKD1, FAT3, FBXL20, FBXO3, FBXO45, FBXW11, FCHO2, FFAR3, FGF19, FGF9, FHL1, FKBP5, FLT1, FOXP4, FRMD3, FSCN1, FSTL1, FUT4, FZD9, G2E3, GABRA2, GABRB2, GABRG3, GALNT6, GARRE1, GATC, GBP6, GCFC2, GCH1, GDNF, GIPC3, GJB6, GLIS3, GLRB, GNB1, GNPAT, GOSR2, GPLD1, GPR12, GPR176, GPR37, GPRC5A, GRID2, GRIK3, GUCA1B, GXYLT1, H6PD, HIPK2, HLA-DQA2, HMBOX1, HMGA2, HMGN3, HNRNPA0, HOXB6, HPCAL4, HSD17B7, HSF5, HSPA12A, IBA57, IDS, IFNAR2, INSR, INTS6L, IQCE, IQGAP1, IQSEC2, IQSEC3, IRF4, IRS1, ISG20L2, IST1, ITGA8, ITGAV, ITPRIP, ITSN1, JAG1, JAZF1, JCHAIN, JMY, KBTBD12, KBTBD7, KCNA2, KCNIP1, KCNK10, KCNMA1, KCNU1, KDM2A, KDM4A, KIAA1549, KIAA2013, KIF21B, KIF3B, KIFC3, KLF6, KLF7, KLRC4-KLRK1, KLRK1, LAMP2, LASP1, LEF1, LENG8, LGR4, LHFPL3, LINGO2, LIPG, LNX2, LPAR4, LPGAT1, LRATD2, LSM11, LTN1, LZIC, MACROD2, MAF, MAMSTR, MAP3K13, MAPK1, MARF1, MBTPS1, MCCC1, MDC1, MECOM, MED13, MEFV, MELTF, MEX3A, MGAT5, MIB1, MID2, MIER3, MLEC, MLXIP, MOB3B, MOSMO, MPEG1, MPLKIP, MPP3, MPZL1, MRPL34, MTA3, MTARC1, MTCL2, MUSTN1, MXRA7, MYLIP, MYT1, N4BP2L2, NACA, NAPA, NASP, NAV2, NAV3, NCAM1, NDFIP1, NDUFB3, NEBL, NEK10, NEK8, NEK9, NFATC2, NFIA, NGEF, NGF, NISCH, NLGN3, NLRX1, NOS1, NOX5, NPAS3, NPY2R, NTNG1, OGFRL1, ONECUT2, OOSP2, OPRM1, ORC5, OSBPL2, OSBPL3, OSBPL9, OTULIN, P3R3URF-PIK3R3, PABIR1, PAFAH1B1, PAN3, PANK2, PAPOLA, PAPPA, PARN, PATE4, PAX7, PCDH11X, PCDH11Y, PCDH15, PCDH8, PCLO, PDE11A, PDE1A, PDE2A, PDPR, PDXDC1, PEA15, PEG10, PEX5L, PFKFB2, PGM3, PHF20, PIGC, PIK3C2A, PIK3CA, PIK3R3, PIK3R6, PKHD1L1, PKP4, PLA2R1, PLAGL2, PLCG1, PLCG2, PLGRKT, PLPP6, PLPPR5, PMPCB, POLD3, PPM1B, PPP1R3B, PPP3CB, PRAG1, PRKCA, PRKG1, PRMT5, PRSS23, PSAT1, PSD3, PTCHD4, PTGDS, PTK2, PTPN14, PTPN3, PTPN6, PTPRC, PTPRN2, PTTG1IP, PURB, PYGO1, RAB10, RAB11FIP1, RAB11FIP4, RAB14, RAB30, RAB3C, RAB5IF, RAB8B, RABEP1, RAD18, RAD54L2, RALGAPB, RAP1GAP, RARB, RBM20, RBM24, RC3H2, RCBTB1, REL, REPIN1, RFWD3, RIC8B, RIOK1, RNASEH2B, RNF213, RNF220, RNF8, ROM1, ROR1, RPIA, RPL7L1, RPP14, RPRD2, RPS3, RPS6KB1, RTCA, RUBCN, RUNX3, SACK1B, SACK1F, SAP130, SBNO1, SCAMP2, SCN9A, SDC3, SDHD, SDK2, SEC61A1, SELENOI, SEMA3A, SFMBT1, SFT2D2, SFXN1, SFXN5, SGCD, SGK1, SH2B3, SH2D1A, SH3BP5, SH3GL2, SH3TC2, SHKBP1, SIK2, SLA, SLC10A7, SLC25A44, SLC25A5, SLC30A4, SLC44A1, SLC4A8, SLC6A11, SLC6A6, SLC7A6, SLC8A3, SMCHD1, SMOC2, SNAP23, SNRNP27, SOCS4, SOX5, SPDYA, SPRED1, SREK1, SRRM4, SRSF3, SRSF8, SSBP3, SSBP4, SSH1, ST3GAL3, ST8SIA4, STAMBP, STAT4, STC2, STIMATE-MUSTN1, STK24, SUCO, SV2B, SYAP1, SYNM, SYT1, TAF5, TAF5L, TAOK1, TBC1D7-LOC100130357, TBCEL, TBL1XR1, TCF7L2, TEAD1, TEF, TENT4A, TES, TET3, TEX2, TEX26, TFAP2A, TFCP2L1, TGFBR1, TIMMDC1, TLE4, TMBIM4, TMEM164, TMEM181, TMEM182, TMEM229B, TMEM37, TMEM64, TMEM9B, TMOD2, TMPRSS4, TNFSF12-TNFSF13, TNFSF13, TNFSF8, TNRC6B, TOR1AIP2, TPCN1, TPGS2, TPT1, TRIM23, TRIP13, TRMT9B, TSNAX, TSPAN3, TSPAN9, TTBK1, TTC7A, TTPAL, TUB, TULP4, TXNDC12, UAP1, UBE2U, UFM1, UNKL, UQCRB, USP22, USP46, USP49, VANGL1, VDR, VGLL3, VSTM4, WBP4, WDR33, WDR41, WDR77, WDR93, WNT11, WNT3, WNT9B, WWOX, YTHDC2, YWHAH, YY1, ZBTB40, ZBTB44, ZC2HC1C, ZC4H2, ZDBF2, ZER1, ZFAND5, ZFP36L2, ZFP41, ZFP90, ZFP91, ZFPM2, ZKSCAN2, ZMIZ1, ZMIZ2, ZMYM6, ZMYND8, ZNF124, ZNF20, ZNF26, ZNF266, ZNF268, ZNF367, ZNF445, ZNF449, ZNF451, ZNF486, ZNF501, ZNF557, ZNF627, ZNF629, ZNF7, ZNF737, ZNF792, ZNG1E, ZYG11B

Column: Table1.XLSX-Supplementary_Table_7-Supplementary_table_7_DEipr-miRNA-targetgenes_between_Cluster_1_and_Cluster_2
Caption: Click here for additional data file
Genes (106): ABTB3, ACTL8, AMER2, ANXA8, ANXA8L1, BEND6, CDH17, CHRDL1, CKMT1A, COL11A1, COL19A1, CPLX2, CPNE4, CR2, CSMD3, CTNND2, CYP19A1, DOCK3, DPYSL5, DRP2, EPB41L4B, EPGN, EPHA5, EREG, FGF5, FGF7, FGF9, FOXA3, FOXG1, FSTL5, G6PC1, GJB6, GREM1, GREM2, GRM4, GYG2, HCN1, HCN4, HHIPL2, HMGA2, HP, HPR, IBSP, IGDCC4, IGF2BP3, INA, KBTBD12, KCNH1, KCNIP1, KIF5A, KLK10, LHFPL3, LINGO2, LRRN1, LSAMP, LYPD6, MAP3K15, MBL2, MKX, MMP20, MYT1L, NAV3, NCAM1, NCAM2, NTNG1, NYAP2, ONECUT2, OTX1, PAX5, PCDH11X, PCSK1, PEX5L, PI15, PLEKHG4B, PLXNA4, POU3F2, PPP2R2C, RAB3B, RIMS2, RSPO1, SCN2A, SCN3A, SEMA3E, SH3GL3, SLC13A1, SLC6A11, SLC6A15, SLC6A19, SLITRK2, SMOC1, SNTG1, SOX2, ST8SIA2, ST8SIA3, STMN2, SYT14, TENM3, TFAP2A, TRIM10, TRPV3, TUBB3, WT1, XKR4, ZFHX4, ZIC5, ZNF365

Column: Table1.XLSX-Supplementary_Table_8-Unnamed_1
Caption: Click here for additional data file
Genes (101): ABTB3, AMER2, ANXA8, ANXA8L1, BEND6, CDH17, CHRDL1, CKMT1A, COL19A1, CPLX2, CPNE4, CR2, CSMD3, CTNND2, CYP19A1, DOCK3, DPYSL5, DRP2, EPB41L4B, EPGN, EPHA5, EREG, FGF5, FGF7, FGF9, FOXA3, FOXG1, FSTL5, G6PC1, GJB6, GREM1, GREM2, GRM4, GYG2, HCN1, HCN4, HHIPL2, HMGA2, HP, HPR, IBSP, IGDCC4, IGF2BP3, INA, KBTBD12, KCNH1, KCNIP1, KIF5A, KLK10, LHFPL3, LINGO2, LRRN1, LSAMP, LYPD6, MAP3K15, MBL2, MKX, MMP20, MYT1L, NAV3, NCAM1, NCAM2, NTNG1, NYAP2, ONECUT2, OTX1, PAX5, PCDH11X, PCSK1, PEX5L, PI15, PLEKHG4B, PLXNA4, POU3F2, PPP2R2C, RAB3B, RIMS2, RSPO1, SCN2A, SCN3A, SEMA3E, SH3GL3, SLC13A1, SLC6A11, SLC6A15, SLC6A19, SLITRK2, SMOC1, SNTG1, SOX2, STMN2, TENM3, TFAP2A, TRIM10, TRPV3, TUBB3, WT1, XKR4, ZFHX4, ZIC5, ZNF365

Column: Table1.XLSX-Supplementary_Table_9-Unnamed_1
Caption: Click here for additional data file
Genes (45): ACTL8, AMER2, BEND6, COL11A1, COL19A1, DOCK3, DPYSL5, DRP2, EPGN, EPHA5, EREG, FGF5, FGF9, G6PC1, GJB6, HCN4, HMGA2, HP, HPR, INA, KBTBD12, KCNIP1, KIF5A, LHFPL3, LINGO2, LYPD6, MYT1L, NAV3, NTNG1, NYAP2, ONECUT2, PCDH11X, PEX5L, RSPO1, SCN2A, SLC13A1, SLC6A11, SLC6A19, SLITRK2, SMOC1, SNTG1, ST8SIA2, TFAP2A, TRIM10, ZNF365

Column: Table1.XLSX-Supplementary_Table_10-Supplementary_table_10_Univariate_Cox_regression_analysis_of_DEipr-miRNA_regulated_DEGs
Caption: Click here for additional data file
Genes (27): BEND6, COL11A1, COL19A1, DOCK3, DPYSL5, DRP2, EPGN, EREG, FGF5, G6PC1, GJB6, HCN4, HMGA2, HP, HPR, KIF5A, LYPD6, NAV3, NTNG1, ONECUT2, PEX5L, SLC13A1, SLC6A19, SLITRK2, TFAP2A, TRIM10, ZNF365

Column: Table1.XLSX-Supplementary_Table_11-Supplementary_table_11_Multivariate_Cox_regression_analysis_of_DEipr-miRNA_regulated_DEGs
Caption: Click here for additional data file
Genes (17): COL11A1, DOCK3, DRP2, EPGN, EREG, G6PC1, GJB6, KIF5A, LYPD6, NAV3, NTNG1, ONECUT2, PEX5L, SLC13A1, SLC6A19, TFAP2A, TRIM10
